Paper: PMC11483360
Gene lists read by software from the paper's tables and supplementary files (Rummagene). Names were converted to human gene symbols, whatever the organism studied; row order is not kept.

Column: tcr-13-09-4878.nxml-Table_2-Signature
Genes (10): AIFM1 POU2F2 QPCTL KLF6 ALAD NDUFV1 BCL6 FDX1 FOXO1 SLC39A9
